Source: Rummagene, which extracts columns of genes from supplementary tables. Genes are given as human symbols even where the study used another organism, and not in the table's order.

Genes (13): ATXN7L3, TMPRSS11D, SUPT7L, TAF12, SUPT20H, TAF10, TADA1, SUPT3H, TAF6L, ZUP1, ENY2, SF3B5, USP22
Column: v1.xml-Table_1-Modules

Genes (6): TADA3, TAF5L, SF3B3, TADA2B, TRRAP, SGF29
Column: v1.xml-Table_1-SAGA_specific

Paper: PMC13631227
